Source: Rummagene, which extracts columns of genes from supplementary tables. Genes are given as human symbols even where the study used another organism, and not in the table's order.

Genes (279): ABCA1, ACSL1, ADAM8, ADIPOR1, ADNP2, AKAP8, ALAS2, ANK3, ANKRD55, APOBR, AREG, ARHGEF2, ARL4A, ARL5B, ASB1, ASTL, ATF3, AVPI1, B4GALT3, BCL2A1, BCL2L11, BEST1, BLCAP, BTBD1, BTN2A2, C17orf107, C1orf216, C5orf63, C6orf47, CATSPERD, CCL3, CCNB2, CCNH, CD55, CD83, CDCA3, CDK6, CDKN1A, CDKN1B, CEBPZ, CHAF1A, CHD1, CHMP1B, CHST12, CITED2, CLEC7A, CLIC3, CLK4, COPS7B, COQ10B, CREBRF, CRELD1, CREM, CTNNB1, CXCL1, CXCL2, CXCL3, CXCL8, CXCR1, CXCR2, CXCR4, CYTIP, DCTN4, DCTN6, DDIT4, DIDO1, DNAJB9, DSP, DUSP22, DUSP4, DUSP6, EGR2, EGR3, EIF5, ELF3, EOLA1, EPGN, ERBB2, EREG, ERMN, ESPL1, FAM110B, FASLG, FBXL3, FBXO32, FCAR, FEM1B, FOS, FOXM1, FRS2, G0S2, GABARAPL1, GADD45A, GFOD2, GLUL, GNAQ, GNLY, GPR183, GSPT1, GZF1, HBB, HBEGF, HBP1, HCAR2, HCAR3, HECA, HERPUD1, HIF1A, HJURP, HLX, IBA57, ID2, IFNGR1, IFRD1, IL10, IL1B, IL2RB, ING3, IRS2, ISCA1, IVNS1ABP, JMJD6, JRK, JUNB, KANSL2, KCTD7, KIF2C, KLF3, KLF6, LAMB3, LGALS9C, LIMD1, LIPN, LRRC8C, LYPD3, MAP3K8, MASTL, MAVS, MCM10, MDC1, MKI67, MLEC, MLLT3, MPHOSPH10, MUS81, MXD1, MYBL2, NABP1, NAMPT, NBN, NFE2L2, NFIL3, NFKBIZ, NLRP3, NMNAT1, NMUR1, NR1D2, NR4A1, NR4A2, NR4A3, NSA2, NUDC, NUDT15, NUP43, OLR1, OSER1, OSM, OTUD1, PABPC4, PDE4B, PDIK1L, PDP1, PELI1, PELI3, PER1, PFKFB3, PIGM, PIK3CA, PIK3R1, PLAUR, PLK2, PLSCR1, PNPLA8, PNPO, POLR1F, PPP1R18, PPP2R3A, PPP3R1, PTGDR, PTGER4, PTGS2, PTP4A1, PTPRE, RAB20, RASGEF1B, RBAK, RBM44, RBM7, RGS1, RGS2, RGS3, RIOK3, RIPK2, RLF, RNASEL, RNF144B, RNF149, RNMT, RPH3A, SAMD8, SAMSN1, SAT1, SDCBP, SEC14L2, SERPINB2, SGK1, SGTB, SIK1, SKIL, SLC16A6, SLC19A2, SLC2A3, SLC4A1, SLC5A6, SMURF1, SOCS1, SOCS3, SOD2, SP3, SRGN, SRSF2, SRSF6, SSTR3, STIP1, STK17B, SYAP1, TAF1D, TAMALIN, TBC1D15, TEX14, TFRC, TGIF1, THBS1, TMED7, TMEM170B, TMEM70, TNFAIP1, TNFAIP6, TOPORS, TP53INP2, TPT1, TRAF3IP3, TRAPPC1, TREM1, TRIM21, TRIM32, TTC9C, TUBB, TYMS, UHRF1, VAPA, YPEL5, YTHDF3, ZBTB21, ZBTB6, ZC3H7A, ZFAND5, ZFP3, ZFP36L2, ZNF121, ZNF14, ZNF267, ZNF277, ZNF322, ZNF331, ZNF397, ZNF514, ZNF585A, ZNF594
Column: 41598_2022_15668_MOESM2_ESM.xlsx-Supp_Table_3-Gene_Symbol
Caption: adjusted for multiple hypothesis testing for the four comparisons are found in Supplemental Table **S3**  Supplementary Information 2

Genes (53): ATF1, ATF2, ATF3, ATF7, BATF3, BMAL1, CEBPZ, CREB1, CREB3, CREB3L3, CREB3L4, CREB5, CREM, CTCF, DNMT1, E4F1, EHF, ELF1, ELF4, ELF5, ELK1, ELK3, ELK4, ENO1, ERF, ERG, ETS1, ETV1, ETV2, ETV3, ETV4, ETV5, FEV, FLI1, FOS, GABPA, IKZF1, IRF1, JUN, JUNB, JUND, KLF2, KLF6, MLX, NFYA, NFYB, NFYC, NRF1, PBX3, SPI1, SPIB, TCFL5, YBX1
Column: 41598_2022_15668_MOESM2_ESM.xlsx-Supp_Table_7-A
Caption: adjusted for multiple hypothesis testing for the four comparisons are found in Supplemental Table **S3**  Supplementary Information 2

Paper: PMC9271053
